Paper: PMC10965094
Gene lists read by software from the paper's tables and supplementary files (Rummagene). Names were converted to human gene symbols, whatever the organism studied; row order is not kept.

Column: pone.0298055.s001.docx-0-Immune_Checkpoints
Genes (59): VTCN1, VEGFA, CTLA4, ICOS, CX3CL1, IL12A, CD40LG, KIR2DL3, CD80, BTN3A2, CCL5, IL1B, ADORA2A, CD276, VEGFB, TNFRSF9, ARG1, CD28, TNFSF9, HAVCR2, CD274, BTLA, ITGB2, TLR4, CXCL10, CD70, SLAMF7, IFNG, HMGB1, ICAM1, IL13, CXCL9, IL4, PDCD1, EDNRB, PRF1, IL1A, CD27, BTN3A1, LAG3, TIGIT, TNFRSF4, IL10, ENTPD1, IFNA2, CD40, TGFB1, KIR2DL1, TNFRSF18, TNFRSF14, GZMA, IL2, IL2RA, TNFSF4, SELP, ICOSLG, IDO1, TNF, IFNA1
